Gene lists read by software from the paper's tables and supplementary files (Rummagene). Names were converted to human gene symbols, whatever the organism studied; row order is not kept.

Genes (8): CPLX1, CPLX2, DTNBP1, GAP43, NAV1, NAV2, SLC32A1, VAMP1
Column: v1.xml-Table_2-Unnamed_0

Paper: PMC3001685
